Paper: PMC12595092
Gene lists read by software from the paper's tables and supplementary files (Rummagene). Names were converted to human gene symbols, whatever the organism studied; row order is not kept.

Column: mmc1.pdf-0-Primer_name
Genes (18): ANGPT1, CASP1, CXCL5, GBX2, GDF6, IL12A, KLF2, NOS3, PIK3R3, PTGS2, SMAD6, SOD2, SRC, TGFB1, TIMP3, TLR2, VEGFA, VWF

Column: mmc1.pdf-17-Ensembl
Genes (24): BIVM-ERCC5, C5orf46, CARD11, COMMD3-BMI1, CYTL1, ERBB4, FOXA1, GBX2, GDF6, GJA5, GPR37, HEY2, LY75-CD302, LYPD1, MAL2, NRG3, PCDH10, PKP2, PLCL1, POF1B, SULF1, TSPAN8, ZFP57, ZNF711

Column: mmc1.pdf-17-Gene
Genes (25): BIVM-ERCC5, C5orf46, CARD11, COMMD3-BMI1, CYTL1, ERBB4, FOXA1, GBX2, GDF6, GJA5, GPR37, HEY2, LY75-CD302, LYPD1, MAL2, NRG3, PCDH10, PKP2, PLCL1, POF1B, RFLNA, SULF1, TSPAN8, ZFP57, ZNF711

Column: mmc1.pdf-18-Ensembl; mmc1.pdf-18-Gene
Genes (24): ACP3, AJAP1, BDKRB1, BDKRB2, CXCL5, EBF1, EMX2, ENPP2, EYA4, GPAT2, GPC6, IRX3, KRABD1, LPAR1, NTNG1, PAX9, PDGFRA, PDZRN3, PID1, PRLR, SLC6A15, TIMP3, TRERF1, XYLT1

Column: mmc1.pdf-19-Ensembl; mmc1.pdf-19-Gene
Genes (25): ABCB1, ALDH1A2, ARHGEF15, BMP4, BMX, CDH5, CSF2RB, EMCN, ERG, FGD5, HEY2, LAPTM5, LYVE1, MDFI, MMRN1, MPZL2, MYCT1, PCDH10, RHOJ, RNASE1, SH2D3C, SLITRK4, STAB1, TAL1, WSCD1

Column: mmc1.pdf-20-Ensembl; mmc1.pdf-20-Gene
Genes (25): APBB1IP, BDKRB1, COL1A1, COL1A2, COL6A3, CXCL5, DCN, FBLN2, FMN2, GALNT5, GPC6, HAND2, HOXC8, HS3ST3A1, KCNK2, LPAR1, LUM, MMP3, PRRX1, PTGER2, SERPINB7, TBX2, THBS2, TIMP3, WNT5B

Column: mmc1.pdf-21-Ensembl; mmc1.pdf-21-Gene
Genes (24): ARHGEF15, BMX, CCDC144A, CD93, CDH5, CSF2RB, DIPK2B, ERG, FGD5, ITM2A, MMRN1, MPZL2, MYCT1, PCDH1, PECAM1, PREX2, RHOJ, SH2D3C, SLITRK4, TAL1, TIE1, VWF, WSCD1, ZNF366

Column: mmc1.pdf-22-Ensembl; mmc1.pdf-22-Gene
Genes (24): AIM2, ANO4, ATP10A, CAMK1G, CYP7B1, EFS, FBLN2, FZD7, GAS7, GPR158, GSTM1, HEPH, ICAM5, IRX1, IRX2, IRX5, MSX2, MXRA5, PITX2, SNAP25, SUSD3, TBC1D3F, TMEFF2, TMEM200A

Column: mmc1.pdf-23-Unnamed_0
Genes (5): GABRA5, GABRB3, GABRG3, HAP1, PLCL1

Column: mmc1.pdf-24-Unnamed_0
Genes (12): CCL7, CD19, CD3E, CD83, CD9, CXCL5, ENG, IL10, ITGAM, NT5E, TLR1, TLR2
